Paper: PMC7608132
Source: Rummagene, which extracts columns of genes from supplementary tables. Genes are given as human symbols even where the study used another organism, and not in the table's order.

Column: 41401_2020_389_MOESM2_ESM.doc-0-CYP_isoform; 41401_2020_Article_389.nxml--CYP_isozymes
Caption: incubation time of the reaction system were all within a linear range (Supplementary Table **S1**)  Supplementary Table
Genes (7): CYP1A2, CYP2B6, CYP2C19, CYP2C8, CYP2C9, CYP2D6, CYP3A4
